Paper: PMC13586880
Source: Rummagene, which extracts columns of genes from supplementary tables. Genes are given as human symbols even where the study used another organism, and not in the table's order.

Column: mmc1.docx-0-Gene
Genes (9): ABCA1 HMGCR GAPDH APOE LDLR ABCG1 ACAT2 NPC1L1 ACAT1
